Paper: PMC11848003
Gene lists read by software from the paper's tables and supplementary files (Rummagene). Names were converted to human gene symbols, whatever the organism studied; row order is not kept.

Column: EFS2-14-e04513.nxml-Table_E_1-Country
Genes (5): MCAT, F2, HR, STS, LIPG
